Paper: PMC3919745
Gene lists read by software from the paper's tables and supplementary files (Rummagene). Names were converted to human gene symbols, whatever the organism studied; row order is not kept.

Column: pone.0087645.s004.docx-0-Genea
Caption: A full list of the filtered variants from whole exome sequencing is provided in **Table S3**  A list of the filtered variants from whole exome sequencing. (DOCX)  Click here for additional data file
Genes (14): AMOT CD1E FGF10 FGFBP3 KIAA1549 LCOR MAPK11 NIM1K PAPPA2 PDE4DIP PLB1 RGS18 SOWAHD TRABD
